Paper: PMC10552075
Gene lists read by software from the paper's tables and supplementary files (Rummagene). Names were converted to human gene symbols, whatever the organism studied; row order is not kept.

Column: JEV2-12-12371-s001.docx-2-High_expression
Caption: obtained from all patients. The clinical profiles of the patients are presented in Table **S1**  Supporting Information  Click here for additional data file
Genes (27): CXCL12, FCGR3B, FBN1, MYOZ1, ANXA4, IGFBP3, PPP1R3A, CXCR2, FCGR3A, COL4A2, GSN, CYBB, HMGB1, PIK3CA, ITGB2, COMP, LY96, CTSC, CTNNB1, PDK4, PTPRC, RHOA, CP, PTPN11, NOX4, MSR1, TNC

Column: JEV2-12-12371-s001.docx-2-Low_expression
Caption: obtained from all patients. The clinical profiles of the patients are presented in Table **S1**  Supporting Information  Click here for additional data file
Genes (9): MET, SLN, EGFR, SLC27A6, KCNJ3, NR4A3, BCHE, MAPT, BMP7
